Paper: PMC10949085
Gene lists read by software from the paper's tables and supplementary files (Rummagene). Names were converted to human gene symbols, whatever the organism studied; row order is not kept.

Column: CAM4-13--s001.docx-0-T-cells
Genes (6): CD4, CD8A, CCR7, PTPRC, CD28, IL7R

Column: CAM4-13--s001.docx-0-NK_and_dendritic_cells
Genes (5): NCAM1, CD14, CD19, IL3RA, PTPRC

Column: CAM4-13--s001.docx-0-MDSCs_and_monocytes
Genes (5): CD14, PTPRC, CD33, FUT4, CEACAM8
